Source: Rummagene, which extracts columns of genes from supplementary tables. Genes are given as human symbols even where the study used another organism, and not in the table's order.

Genes (5): BANF1, IST1, LYRM1, MRPS30, OLFM1
Column: 41593_2022_1161_MOESM2_ESM.xlsx-Table_S3-Unnamed_1682

Genes (5): LTO1, MCM3, MSH4, TMT1A, TSPAN7
Column: 41593_2022_1161_MOESM2_ESM.xlsx-Table_S3-Unnamed_1684

Genes (5): ACYP1, MRE11, MSH6, PPP1R11, SLC35D2
Column: 41593_2022_1161_MOESM2_ESM.xlsx-Table_S3-Unnamed_1685

Genes (5): HMGA1, LYSMD1, MSI2, NIPA1, PTTG1IP
Column: 41593_2022_1161_MOESM2_ESM.xlsx-Table_S3-Unnamed_1686

Genes (5): ALG9, CUL4A, MCM4, MSN, SLK
Column: 41593_2022_1161_MOESM2_ESM.xlsx-Table_S3-Unnamed_1687

Genes (5): ARHGDIA, DTHD1, MST1R, SDF2, ZNF713
Column: 41593_2022_1161_MOESM2_ESM.xlsx-Table_S3-Unnamed_1688

Genes (5): GPATCH8, MKRN1, NFATC1, STK26, WDR45
Column: 41593_2022_1161_MOESM2_ESM.xlsx-Table_S3-Unnamed_1689

Genes (5): ANXA3, IFI44, MID1, MSX1, ZNF136
Column: 41593_2022_1161_MOESM2_ESM.xlsx-Table_S3-Unnamed_1690

Genes (5): ADRB2, BDP1, H3-3B, MT1A, RRAS2
Column: 41593_2022_1161_MOESM2_ESM.xlsx-Table_S3-Unnamed_1691

Genes (5): ARK2N, CLEC5A, MT1X, MYL6, SNRPB
Column: 41593_2022_1161_MOESM2_ESM.xlsx-Table_S3-Unnamed_1693

Genes (5): KATNIP, MT2A, PLA1A, RBMS1, TMEM18
Column: 41593_2022_1161_MOESM2_ESM.xlsx-Table_S3-Unnamed_1694

Genes (5): HOXC4, KIAA0586, LZTS2, MT-CYB, PHACTR2
Column: 41593_2022_1161_MOESM2_ESM.xlsx-Table_S3-Unnamed_1696

Genes (5): ERCC3, LCOR, MTF1, PPP2CB, TSEN15
Column: 41593_2022_1161_MOESM2_ESM.xlsx-Table_S3-Unnamed_1697

Genes (5): DEK, DHX29, LGALS3BP, MAGEB1, MTFMT
Column: 41593_2022_1161_MOESM2_ESM.xlsx-Table_S3-Unnamed_1698

Genes (5): EIF2S1, ENSA, MTHFD2, RHOC, SERPINB10
Column: 41593_2022_1161_MOESM2_ESM.xlsx-Table_S3-Unnamed_1699

Genes (5): GAMT, MTHFS, NDRG1, TARS1, USP12
Column: 41593_2022_1161_MOESM2_ESM.xlsx-Table_S3-Unnamed_1701

Genes (5): F5, IDH3A, MRNIP, MTMR12, NRCAM
Column: 41593_2022_1161_MOESM2_ESM.xlsx-Table_S3-Unnamed_1703

Genes (5): DNAJB2, FAM111A, MTMR2, POMT2, TBPL1
Column: 41593_2022_1161_MOESM2_ESM.xlsx-Table_S3-Unnamed_1704

Genes (5): FANCL, MTMR9, NAA60, USP6NL, ZNF549
Column: 41593_2022_1161_MOESM2_ESM.xlsx-Table_S3-Unnamed_1705

Genes (5): GPR55, LRRC42, MT-ND1, PLCL1, RNF168
Column: 41593_2022_1161_MOESM2_ESM.xlsx-Table_S3-Unnamed_1706

Genes (5): FKBP14, FREM1, KAT7, MT-ND2, NOTCH2
Column: 41593_2022_1161_MOESM2_ESM.xlsx-Table_S3-Unnamed_1707

Genes (5): CDC42EP4, HGSNAT, IDH2, MT-ND3, RHOT1
Column: 41593_2022_1161_MOESM2_ESM.xlsx-Table_S3-Unnamed_1708

Genes (5): FBXO8, MGAT3, MT-ND4, RPGRIP1L, SLC25A3
Column: 41593_2022_1161_MOESM2_ESM.xlsx-Table_S3-Unnamed_1709

Genes (5): CLDN23, KIAA0753, MT-ND5, NBAS, TREX1
Column: 41593_2022_1161_MOESM2_ESM.xlsx-Table_S3-Unnamed_1710

Genes (5): FGR, MTNR1A, NT5C3A, PRSS36, SMC2
Column: 41593_2022_1161_MOESM2_ESM.xlsx-Table_S3-Unnamed_1711

Genes (5): EIF4A3, MTNR1B, SKI, SRP9, VAPA
Column: 41593_2022_1161_MOESM2_ESM.xlsx-Table_S3-Unnamed_1712

Genes (5): FAM8A1, MDN1, MRAP, MTFP1, OMG
Column: 41593_2022_1161_MOESM2_ESM.xlsx-Table_S3-Unnamed_1713

Genes (5): CASR, MRC2, MTRR, RABEPK, SLA
Column: 41593_2022_1161_MOESM2_ESM.xlsx-Table_S3-Unnamed_1715

Genes (5): DVL3, MTSS1, NCOA5, RGS7, VPS11
Column: 41593_2022_1161_MOESM2_ESM.xlsx-Table_S3-Unnamed_1716

Genes (5): ABLIM1, GUSB, LACTB2, MUC16, SEPHS1
Column: 41593_2022_1161_MOESM2_ESM.xlsx-Table_S3-Unnamed_1719

Genes (5): ATP5F1A, EIF5, MUC4, PRKD1, URM1
Column: 41593_2022_1161_MOESM2_ESM.xlsx-Table_S3-Unnamed_1720

Genes (5): GFM1, GPAT2, IMMT, PWWP3B, ZNF101
Column: 41593_2022_1161_MOESM2_ESM.xlsx-Table_S3-Unnamed_1721

Genes (5): GP1BA, HCFC1, MLLT11, MYADM, PLAGL1
Column: 41593_2022_1161_MOESM2_ESM.xlsx-Table_S3-Unnamed_1722

Genes (5): CDKL1, GLE1, MCFD2, MYB, NEK7
Column: 41593_2022_1161_MOESM2_ESM.xlsx-Table_S3-Unnamed_1723

Genes (5): ABCB11, CHM, MYBBP1A, ST3GAL2, USP39
Column: 41593_2022_1161_MOESM2_ESM.xlsx-Table_S3-Unnamed_1724

Genes (5): FKBP5, KAT6A, MYBL1, SF3A3, ZNF461
Column: 41593_2022_1161_MOESM2_ESM.xlsx-Table_S3-Unnamed_1725

Genes (5): ARHGAP12, ARSL, MYBPC1, P2RX5, TNFRSF1A
Column: 41593_2022_1161_MOESM2_ESM.xlsx-Table_S3-Unnamed_1726

Genes (5): ALOX5AP, ARHGEF4, MYBPC3, PEX10, SIRPB1
Column: 41593_2022_1161_MOESM2_ESM.xlsx-Table_S3-Unnamed_1727

Genes (5): MYBPHL, SLC25A22, SLC9A7, SRRM2, ZNF408
Column: 41593_2022_1161_MOESM2_ESM.xlsx-Table_S3-Unnamed_1728

Genes (5): ARHGAP26, CCT6A, MYCBP2, POGLUT1, TCFL5
Column: 41593_2022_1161_MOESM2_ESM.xlsx-Table_S3-Unnamed_1729

Genes (5): BTN3A1, COA8, MYH10, NT5DC2, S100A10
Column: 41593_2022_1161_MOESM2_ESM.xlsx-Table_S3-Unnamed_1730

Genes (5): GDPD1, MYH11, SOCS2, XPNPEP3, YTHDC2
Column: 41593_2022_1161_MOESM2_ESM.xlsx-Table_S3-Unnamed_1731

Genes (5): CD68, DOK2, ETFDH, MYH14, ZNF318
Column: 41593_2022_1161_MOESM2_ESM.xlsx-Table_S3-Unnamed_1732

Genes (5): CTDP1, CUEDC2, FAN1, MYH9, PRKCZ
Column: 41593_2022_1161_MOESM2_ESM.xlsx-Table_S3-Unnamed_1733

Genes (5): ATL1, HTRA2, ID2, MYLIP, NAMPT
Column: 41593_2022_1161_MOESM2_ESM.xlsx-Table_S3-Unnamed_1734

Genes (5): CCDC69, FHL1, FOXM1, LSM6, MYO16
Column: 41593_2022_1161_MOESM2_ESM.xlsx-Table_S3-Unnamed_1735

Genes (5): MYO18A, PALLD, PBX4, PNP, TNFAIP1
Column: 41593_2022_1161_MOESM2_ESM.xlsx-Table_S3-Unnamed_1736

Genes (5): MYO1A, MYO5A, USP7, ZBED4, ZNF296
Column: 41593_2022_1161_MOESM2_ESM.xlsx-Table_S3-Unnamed_1737

Genes (5): ALG8, ASPA, GNA13, KHNYN, MYO1D
Column: 41593_2022_1161_MOESM2_ESM.xlsx-Table_S3-Unnamed_1738

Genes (5): CDK20, DFFA, MYO3B, SCLY, ZNF446
Column: 41593_2022_1161_MOESM2_ESM.xlsx-Table_S3-Unnamed_1739

Genes (5): FREM2, GANAB, MYO5A, PAM, SIAH2
Column: 41593_2022_1161_MOESM2_ESM.xlsx-Table_S3-Unnamed_1740

Genes (5): CSNK1G2, CTSW, FKBP6, MTX2, MYO5B
Column: 41593_2022_1161_MOESM2_ESM.xlsx-Table_S3-Unnamed_1741

Genes (5): ANXA1, CLEC3B, MYO7A, PLOD3, ZYX
Column: 41593_2022_1161_MOESM2_ESM.xlsx-Table_S3-Unnamed_1742

Genes (5): DOCK7, FAM149B1, MSL3, MYO7B, RB1CC1
Column: 41593_2022_1161_MOESM2_ESM.xlsx-Table_S3-Unnamed_1743

Genes (5): BIRC2, COG4, MTFMT, MYOF, SLC35A3
Column: 41593_2022_1161_MOESM2_ESM.xlsx-Table_S3-Unnamed_1744

Genes (5): BAHD1, FOXE1, HARS1, MYOM2, NAGLU
Column: 41593_2022_1161_MOESM2_ESM.xlsx-Table_S3-Unnamed_1746

Genes (5): AMH, CNPY2, MYOZ3, TEK, TIGD3
Column: 41593_2022_1161_MOESM2_ESM.xlsx-Table_S3-Unnamed_1747

Genes (5): CCR9, FCGBP, KAT8, RNF125, ZBTB33
Column: 41593_2022_1161_MOESM2_ESM.xlsx-Table_S3-Unnamed_1748

Genes (5): CDC23, DAAM1, IGBP1, MYT1L, TRIM23
Column: 41593_2022_1161_MOESM2_ESM.xlsx-Table_S3-Unnamed_1749

Genes (5): NAA25, ODF2L, PLCG1, SQSTM1, TAMM41
Column: 41593_2022_1161_MOESM2_ESM.xlsx-Table_S3-Unnamed_1750

Genes (5): APCDD1, BRAP, GAMT, KPNA1, NAA38
Column: 41593_2022_1161_MOESM2_ESM.xlsx-Table_S3-Unnamed_1751

Genes (5): CACNA1D, NAA40, NDUFB5, SUGP2, USP34
Column: 41593_2022_1161_MOESM2_ESM.xlsx-Table_S3-Unnamed_1752

Genes (5): CBLL2, H2AC11, NAB2, TAF1B, TBCCD1
Column: 41593_2022_1161_MOESM2_ESM.xlsx-Table_S3-Unnamed_1753

Genes (5): ALCAM, ALDH3A2, NAGLU, NCOA1, SV2B
Column: 41593_2022_1161_MOESM2_ESM.xlsx-Table_S3-Unnamed_1755

Genes (5): ANKRD33B, DMTN, NAGPA, VRK2, ZMPSTE24
Column: 41593_2022_1161_MOESM2_ESM.xlsx-Table_S3-Unnamed_1756

Genes (5): CABIN1, CBL, JUND, NANOG, SCAF8
Column: 41593_2022_1161_MOESM2_ESM.xlsx-Table_S3-Unnamed_1757

Genes (5): ENTPD1, FURIN, MAK16, NAP1L5, PI4K2B
Column: 41593_2022_1161_MOESM2_ESM.xlsx-Table_S3-Unnamed_1758

Genes (5): CSDE1, NAPB, OSBPL1A, PRODH, TPD52
Column: 41593_2022_1161_MOESM2_ESM.xlsx-Table_S3-Unnamed_1759

Genes (5): CWC27, NAPG, PIK3R2, SCAI, TRIM22
Column: 41593_2022_1161_MOESM2_ESM.xlsx-Table_S3-Unnamed_1760

Genes (5): DSTYK, NAPRT, PYGB, RGR, ZNF197
Column: 41593_2022_1161_MOESM2_ESM.xlsx-Table_S3-Unnamed_1761

Genes (5): APBA3, ARHGEF10, MYO5A, NAV2, SKIC2
Column: 41593_2022_1161_MOESM2_ESM.xlsx-Table_S3-Unnamed_1763

Genes (5): NBEA, PARP3, SPNS2, SPR, THUMPD1
Column: 41593_2022_1161_MOESM2_ESM.xlsx-Table_S3-Unnamed_1764

Genes (5): AHCY, COL6A1, HELB, NBEAL1, PPP1CC
Column: 41593_2022_1161_MOESM2_ESM.xlsx-Table_S3-Unnamed_1765

Genes (5): CPM, MFAP3L, NBPF10, SETD1B, ZNF85
Column: 41593_2022_1161_MOESM2_ESM.xlsx-Table_S3-Unnamed_1766

Genes (5): IMPA1, NBPF20, PARP2, SLC12A1, TMEM150B
Column: 41593_2022_1161_MOESM2_ESM.xlsx-Table_S3-Unnamed_1767

Genes (5): ASAH1, CDC7, KDM6B, MCPH1, NCALD
Column: 41593_2022_1161_MOESM2_ESM.xlsx-Table_S3-Unnamed_1768

Genes (5): DGUOK, GCM1, GDI2, HMGA1, NCAM1
Column: 41593_2022_1161_MOESM2_ESM.xlsx-Table_S3-Unnamed_1769

Genes (5): NCAPD2, NDUFS1, POLD4, PPT1, RBBP8
Column: 41593_2022_1161_MOESM2_ESM.xlsx-Table_S3-Unnamed_1770

Genes (5): ALS2, LYST, NCKAP1, PLK4, RABEPK
Column: 41593_2022_1161_MOESM2_ESM.xlsx-Table_S3-Unnamed_1772

Genes (5): FBLN2, KCNQ3, NCOA1, PRKN, RGL2
Column: 41593_2022_1161_MOESM2_ESM.xlsx-Table_S3-Unnamed_1773

Genes (5): HIP1R, LY6G5C, NCOA3, P2RY4, PAPSS1
Column: 41593_2022_1161_MOESM2_ESM.xlsx-Table_S3-Unnamed_1774

Genes (5): G3BP2, LDLR, NCOA6, SRSF6, ZNF592
Column: 41593_2022_1161_MOESM2_ESM.xlsx-Table_S3-Unnamed_1775

Genes (5): CD2AP, NCR3, SLC25A5, TRAK2, ZNF598
Column: 41593_2022_1161_MOESM2_ESM.xlsx-Table_S3-Unnamed_1776

Genes (5): CNOT8, KDM3A, NDFIP1, TAX1BP1, WASHC4
Column: 41593_2022_1161_MOESM2_ESM.xlsx-Table_S3-Unnamed_1778

Genes (5): BAZ1B, GCLM, HLA-DOA, NDP, OTC
Column: 41593_2022_1161_MOESM2_ESM.xlsx-Table_S3-Unnamed_1779

Genes (5): COIL, HMGB2, KATNIP, NDRG2, PDPR
Column: 41593_2022_1161_MOESM2_ESM.xlsx-Table_S3-Unnamed_1780

Genes (5): AIM2, AMDHD1, CARS1, HTT, NDST4
Column: 41593_2022_1161_MOESM2_ESM.xlsx-Table_S3-Unnamed_1781

Genes (5): CAMK2G, COXFA4, PPRC1, SSB, TMEM45A
Column: 41593_2022_1161_MOESM2_ESM.xlsx-Table_S3-Unnamed_1782

Genes (5): BIRC2, NDUFA5, PTF1A, SF3B3, UACA
Column: 41593_2022_1161_MOESM2_ESM.xlsx-Table_S3-Unnamed_1783

Genes (5): ASXL2, CCDC86, NECAB3, PCYOX1L, SELPLG
Column: 41593_2022_1161_MOESM2_ESM.xlsx-Table_S3-Unnamed_1784

Genes (5): IL1R2, NEDD4L, SACM1L, TECPR1, ZNF408
Column: 41593_2022_1161_MOESM2_ESM.xlsx-Table_S3-Unnamed_1785

Genes (5): ABL2, CFAP418, NEFH, RUNX1, ZNF500
Column: 41593_2022_1161_MOESM2_ESM.xlsx-Table_S3-Unnamed_1786

Genes (5): HBB, NEFL, RPS11, SIAH1, TMEM237
Column: 41593_2022_1161_MOESM2_ESM.xlsx-Table_S3-Unnamed_1787

Genes (5): COL2A1, NEFM, TRAF1, XRCC2, ZSCAN30
Column: 41593_2022_1161_MOESM2_ESM.xlsx-Table_S3-Unnamed_1788

Genes (5): CLTB, CRIP2, DIP2C, INPP4A, NEGR1
Column: 41593_2022_1161_MOESM2_ESM.xlsx-Table_S3-Unnamed_1789

Genes (5): DNAJC3, FKBP2, NELL1, PLEK, WFS1
Column: 41593_2022_1161_MOESM2_ESM.xlsx-Table_S3-Unnamed_1790

Genes (5): CELSR2, MAN2B2, NELL2, NOTCH2, SRC
Column: 41593_2022_1161_MOESM2_ESM.xlsx-Table_S3-Unnamed_1791

Genes (5): ACADSB, NETO2, RABGAP1, UBE2L3, UNC13B
Column: 41593_2022_1161_MOESM2_ESM.xlsx-Table_S3-Unnamed_1792

Genes (5): DNAJA4, EEF2, GATAD2B, NEUROD6, UBXN4
Column: 41593_2022_1161_MOESM2_ESM.xlsx-Table_S3-Unnamed_1793

Genes (5): CCDC86, ENTREP3, G3BP1, MAN2B1, NF1
Column: 41593_2022_1161_MOESM2_ESM.xlsx-Table_S3-Unnamed_1794

Genes (5): EEF1AKMT3, NFASC, QRICH2, SAR1B, YJU2B
Column: 41593_2022_1161_MOESM2_ESM.xlsx-Table_S3-Unnamed_1795

Genes (5): ADNP, CLK2, DLGAP2, NFIA, NONO
Column: 41593_2022_1161_MOESM2_ESM.xlsx-Table_S3-Unnamed_1796

Genes (5): GMEB2, GNA15, KRAS, NFIB, ROM1
Column: 41593_2022_1161_MOESM2_ESM.xlsx-Table_S3-Unnamed_1797

Genes (5): GBP2, MRTO4, NFIX, PIGQ, SNUPN
Column: 41593_2022_1161_MOESM2_ESM.xlsx-Table_S3-Unnamed_1798

Genes (5): DHTKD1, NEDD9, NFKB2, PPP4R2, STX12
Column: 41593_2022_1161_MOESM2_ESM.xlsx-Table_S3-Unnamed_1800

Genes (5): ARMCX2, LRIG1, NFKBIZ, ROPN1L, TRHR
Column: 41593_2022_1161_MOESM2_ESM.xlsx-Table_S3-Unnamed_1801

Genes (5): HK3, MLH1, NGEF, PCCA, RALB
Column: 41593_2022_1161_MOESM2_ESM.xlsx-Table_S3-Unnamed_1803

Genes (5): FBXL18, NGF, SLC10A3, TMPRSS6, TNFRSF10B
Column: 41593_2022_1161_MOESM2_ESM.xlsx-Table_S3-Unnamed_1804

Genes (5): ACY1, BAG6, BEX3, MSH3, NUP205
Column: 41593_2022_1161_MOESM2_ESM.xlsx-Table_S3-Unnamed_1805

Genes (5): ACAN, BEX5, MCM2, NXT1, SCAF8
Column: 41593_2022_1161_MOESM2_ESM.xlsx-Table_S3-Unnamed_1806

Genes (5): MAP3K5, NHS, OAS1, PYGL, RHPN1
Column: 41593_2022_1161_MOESM2_ESM.xlsx-Table_S3-Unnamed_1807

Genes (5): CTRL, NDP, NID1, RIPOR3, STRAP
Column: 41593_2022_1161_MOESM2_ESM.xlsx-Table_S3-Unnamed_1808

Genes (5): APC2, C19orf53, CUX1, NINJ1, POLB
Column: 41593_2022_1161_MOESM2_ESM.xlsx-Table_S3-Unnamed_1809

Genes (5): ANKH, ARID5B, CSNK2A1, NIPA1, RRAS2
Column: 41593_2022_1161_MOESM2_ESM.xlsx-Table_S3-Unnamed_1810

Genes (5): DESI2, EYS, GNAS, NIPA2, RNPEP
Column: 41593_2022_1161_MOESM2_ESM.xlsx-Table_S3-Unnamed_1811

Genes (5): HERPUD1, NIPBL, PLD6, TXNL4A, VPS72
Column: 41593_2022_1161_MOESM2_ESM.xlsx-Table_S3-Unnamed_1812

Genes (5): CR1, EPS8, MC1R, NIPSNAP1, PLA2G4C
Column: 41593_2022_1161_MOESM2_ESM.xlsx-Table_S3-Unnamed_1813

Genes (5): ACOT11, MAF, NISCH, PDCD4, TMX4
Column: 41593_2022_1161_MOESM2_ESM.xlsx-Table_S3-Unnamed_1814

Genes (5): CLPX, HDAC6, MAT1A, NCAM1, NKAIN2
Column: 41593_2022_1161_MOESM2_ESM.xlsx-Table_S3-Unnamed_1815

Genes (5): AFG2A, DDB1, NKAIN4, OSER1, TREX2
Column: 41593_2022_1161_MOESM2_ESM.xlsx-Table_S3-Unnamed_1816

Genes (5): ACD, HNRNPAB, MID2, NKG7, NSFL1C
Column: 41593_2022_1161_MOESM2_ESM.xlsx-Table_S3-Unnamed_1817

Genes (5): CLIC2, DAZAP2, KBTBD4, NLGN1, NPTN
Column: 41593_2022_1161_MOESM2_ESM.xlsx-Table_S3-Unnamed_1818

Genes (5): FBLIM1, MMUT, NLGN3, RLF, ZNF22
Column: 41593_2022_1161_MOESM2_ESM.xlsx-Table_S3-Unnamed_1819

Genes (5): ABR, FAM20A, NLGN4X, OSBPL11, RACK1
Column: 41593_2022_1161_MOESM2_ESM.xlsx-Table_S3-Unnamed_1820

Genes (5): MANBA, NLGN4Y, PRMT9, SETDB1, SMPD4
Column: 41593_2022_1161_MOESM2_ESM.xlsx-Table_S3-Unnamed_1821

Genes (5): NLRP11, SKIC8, ST3GAL3, TCF20, ZBTB33
Column: 41593_2022_1161_MOESM2_ESM.xlsx-Table_S3-Unnamed_1822

Genes (5): ARID3A, CCDC90B, FGF10, NLRX1, RUVBL1
Column: 41593_2022_1161_MOESM2_ESM.xlsx-Table_S3-Unnamed_1823

Genes (5): AIRE, AKAP8, BACH2, NME4, STT3B
Column: 41593_2022_1161_MOESM2_ESM.xlsx-Table_S3-Unnamed_1824

Genes (5): FANCB, NME5, SPN, SPRY2, STK39
Column: 41593_2022_1161_MOESM2_ESM.xlsx-Table_S3-Unnamed_1825

Genes (5): HEBP2, LMAN2L, NMNAT2, RALGPS1, SPECC1
Column: 41593_2022_1161_MOESM2_ESM.xlsx-Table_S3-Unnamed_1827

Genes (5): MGAT2, NMT2, SEC14L5, SMAD7, SPC25
Column: 41593_2022_1161_MOESM2_ESM.xlsx-Table_S3-Unnamed_1828

Genes (5): CAPZA2, CEP135, NNT, TRIP11, TUBAL3
Column: 41593_2022_1161_MOESM2_ESM.xlsx-Table_S3-Unnamed_1829

Genes (5): DERL2, GNPAT, GOSR2, NOLC1, STX1A
Column: 41593_2022_1161_MOESM2_ESM.xlsx-Table_S3-Unnamed_1830

Genes (5): CTDSPL, NOS1, SLC16A5, TACO1, TMEM156
Column: 41593_2022_1161_MOESM2_ESM.xlsx-Table_S3-Unnamed_1831

Genes (5): CBLL1, HARS2, LILRB4, NOS1AP, TOB1
Column: 41593_2022_1161_MOESM2_ESM.xlsx-Table_S3-Unnamed_1832

Genes (5): ANK1, CDC42, FBXL14, NOS2, ST3GAL4
Column: 41593_2022_1161_MOESM2_ESM.xlsx-Table_S3-Unnamed_1833

Genes (5): ATP6V0E1, ELOA, NOSTRIN, RUNX1, THRB
Column: 41593_2022_1161_MOESM2_ESM.xlsx-Table_S3-Unnamed_1834

Genes (5): ELL2, H3C4, NOTCH2, NUBPL, SRSF2
Column: 41593_2022_1161_MOESM2_ESM.xlsx-Table_S3-Unnamed_1835

Genes (5): CPVL, IL5RA, MMP21, NOTCH3, PAM
Column: 41593_2022_1161_MOESM2_ESM.xlsx-Table_S3-Unnamed_1836

Genes (5): ADAR, CA5B, NOVA1, RAP2C, RTCA
Column: 41593_2022_1161_MOESM2_ESM.xlsx-Table_S3-Unnamed_1838

Genes (5): ADCY7, HNRNPU, JUNB, NOVA2, SERPINE2
Column: 41593_2022_1161_MOESM2_ESM.xlsx-Table_S3-Unnamed_1839

Genes (5): CDHR3, KLF11, MAP3K1, NEMP1, NOX4
Column: 41593_2022_1161_MOESM2_ESM.xlsx-Table_S3-Unnamed_1840

Genes (5): CRY1, MACROH2A1, NOP56, NOXA1, PITPNM1
Column: 41593_2022_1161_MOESM2_ESM.xlsx-Table_S3-Unnamed_1841

Genes (5): ILF2, NPAS2, PRPF6, RGS9, SLC2A10
Column: 41593_2022_1161_MOESM2_ESM.xlsx-Table_S3-Unnamed_1843

Genes (5): ADGRE5, LYSMD3, NDUFS4, NPAS4, TGFBR2
Column: 41593_2022_1161_MOESM2_ESM.xlsx-Table_S3-Unnamed_1844

Genes (5): GOLPH3L, KCTD20, MTAP, NPFFR2, TRPM1
Column: 41593_2022_1161_MOESM2_ESM.xlsx-Table_S3-Unnamed_1845

Genes (5): ADGRG4, KDM5D, NME1, NPRL3, RGS12
Column: 41593_2022_1161_MOESM2_ESM.xlsx-Table_S3-Unnamed_1847

Genes (5): MS4A1, NME6, NPTX2, NR1I3, XK
Column: 41593_2022_1161_MOESM2_ESM.xlsx-Table_S3-Unnamed_1848

Genes (5): ASGR2, CRLF3, FAM177B, NPY, ZMYM3
Column: 41593_2022_1161_MOESM2_ESM.xlsx-Table_S3-Unnamed_1849

Genes (5): CROT, CRY2, GOSR1, GYS2, NPY1R
Column: 41593_2022_1161_MOESM2_ESM.xlsx-Table_S3-Unnamed_1850

Genes (5): DCUN1D4, MED18, NPY5R, POLR2D, RAB14
Column: 41593_2022_1161_MOESM2_ESM.xlsx-Table_S3-Unnamed_1851

Genes (5): GRAMD4, NR2F1, PMPCA, SLC39A6, USP22
Column: 41593_2022_1161_MOESM2_ESM.xlsx-Table_S3-Unnamed_1853

Genes (5): ARL6IP1, HMGCS1, IL21R, KNL1, NR2F2
Column: 41593_2022_1161_MOESM2_ESM.xlsx-Table_S3-Unnamed_1854

Genes (5): ADD1, ATAD2B, GNAI3, HOXA13, NR3C1
Column: 41593_2022_1161_MOESM2_ESM.xlsx-Table_S3-Unnamed_1855

Genes (5): CTSC, NR3C2, RANBP3, SKI, SLC26A11
Column: 41593_2022_1161_MOESM2_ESM.xlsx-Table_S3-Unnamed_1856

Genes (5): APOBEC3C, CD38, DCAF4, HLA-DPA1, NR4A2
Column: 41593_2022_1161_MOESM2_ESM.xlsx-Table_S3-Unnamed_1857

Genes (5): DNMT1, GUCY2D, HEXB, NR4A3, PTAFR
Column: 41593_2022_1161_MOESM2_ESM.xlsx-Table_S3-Unnamed_1858

Genes (5): NR5A2, RBBP6, RSPH3, SDHC, ST6GALNAC4
Column: 41593_2022_1161_MOESM2_ESM.xlsx-Table_S3-Unnamed_1859

Genes (5): ABCC6, BACH1, DAG1, FASTK, NRCAM
Column: 41593_2022_1161_MOESM2_ESM.xlsx-Table_S3-Unnamed_1860

Genes (5): EIF3A, EIF5B, NEFL, NRG2, PRR12
Column: 41593_2022_1161_MOESM2_ESM.xlsx-Table_S3-Unnamed_1861

Genes (5): ERBB2, KCNJ10, NRGN, TPT1, UGP2
Column: 41593_2022_1161_MOESM2_ESM.xlsx-Table_S3-Unnamed_1862

Genes (5): DIP2B, LGR4, NRIP3, RHOC, TGFB1
Column: 41593_2022_1161_MOESM2_ESM.xlsx-Table_S3-Unnamed_1863

Genes (5): KDSR, MC2R, NRN1, SPAG9, TBC1D31
Column: 41593_2022_1161_MOESM2_ESM.xlsx-Table_S3-Unnamed_1864

Genes (5): BTN2A1, NRP1, SUOX, TAF6, WIPF1
Column: 41593_2022_1161_MOESM2_ESM.xlsx-Table_S3-Unnamed_1865

Genes (5): ARHGAP32, BMP4, FLOT2, NRP2, SF3B4
Column: 41593_2022_1161_MOESM2_ESM.xlsx-Table_S3-Unnamed_1866

Genes (5): GJB2, MISO1, NRXN1, OSBPL8, P2RX1
Column: 41593_2022_1161_MOESM2_ESM.xlsx-Table_S3-Unnamed_1867

Genes (5): ABCD3, CCR2, GTF2H3, MYH8, NRXN2
Column: 41593_2022_1161_MOESM2_ESM.xlsx-Table_S3-Unnamed_1868

Genes (5): GPCPD1, ID3, NSD1, PTMS, RIPK4
Column: 41593_2022_1161_MOESM2_ESM.xlsx-Table_S3-Unnamed_1869

Genes (5): CUX2, DYRK1A, IGFBP3, NDUFAB1, NSDHL
Column: 41593_2022_1161_MOESM2_ESM.xlsx-Table_S3-Unnamed_1870

Genes (5): BOLA3, MAP2K3, NSF, SLC9A8, SLK
Column: 41593_2022_1161_MOESM2_ESM.xlsx-Table_S3-Unnamed_1871

Genes (5): ARFRP1, GTF3C1, NSFL1C, TCEAL3, VSX2
Column: 41593_2022_1161_MOESM2_ESM.xlsx-Table_S3-Unnamed_1872

Genes (5): ADNP2, GDI1, NSUN6, RUFY3, WAS
Column: 41593_2022_1161_MOESM2_ESM.xlsx-Table_S3-Unnamed_1873

Genes (5): EOGT, HTATIP2, NSUN7, TTC7B, ZNF549
Column: 41593_2022_1161_MOESM2_ESM.xlsx-Table_S3-Unnamed_1874

Genes (5): DRG2, NTF3, SAG, ST3GAL6, TRAFD1
Column: 41593_2022_1161_MOESM2_ESM.xlsx-Table_S3-Unnamed_1875

Genes (5): CD19, KLF12, NTF4, PGAP2, SLC49A3
Column: 41593_2022_1161_MOESM2_ESM.xlsx-Table_S3-Unnamed_1876

Genes (5): AP1S2, CD69, CSF3R, NTM, ORC1
Column: 41593_2022_1161_MOESM2_ESM.xlsx-Table_S3-Unnamed_1877

Genes (5): ATG9A, MRPL39, NTNG1, RTL8C, RUNX2
Column: 41593_2022_1161_MOESM2_ESM.xlsx-Table_S3-Unnamed_1878

Genes (5): ANAPC11, BAP1, NTRK1, PPP1R1B, UVRAG
Column: 41593_2022_1161_MOESM2_ESM.xlsx-Table_S3-Unnamed_1879

Genes (5): ARFGAP3, FLT3LG, NTRK2, RBM3, SCN9A
Column: 41593_2022_1161_MOESM2_ESM.xlsx-Table_S3-Unnamed_1880

Genes (5): COL4A4, EIF4G1, NTRK3, TBC1D19, THAP11
Column: 41593_2022_1161_MOESM2_ESM.xlsx-Table_S3-Unnamed_1881

Genes (5): GJA5, HLA-G, ITGAX, NTS, PASK
Column: 41593_2022_1161_MOESM2_ESM.xlsx-Table_S3-Unnamed_1882

Genes (5): DUSP8, GNPTG, NRG1, NTSR2, POLE3
Column: 41593_2022_1161_MOESM2_ESM.xlsx-Table_S3-Unnamed_1883

Genes (5): DELE1, IFI6, LGI4, NUDCD2, OPLAH
Column: 41593_2022_1161_MOESM2_ESM.xlsx-Table_S3-Unnamed_1885

Genes (5): AP4E1, AUH, NUDCD3, PNN, ZNF16
Column: 41593_2022_1161_MOESM2_ESM.xlsx-Table_S3-Unnamed_1886

Genes (5): EMC1, FMN1, NUDT14, RSRC2, STAG1
Column: 41593_2022_1161_MOESM2_ESM.xlsx-Table_S3-Unnamed_1887

Genes (5): AP3B1, COA1, NUDT17, RAF1, SUPT4H1
Column: 41593_2022_1161_MOESM2_ESM.xlsx-Table_S3-Unnamed_1888

Genes (5): GATA1, NUFIP2, OSBPL2, SLC36A2, SLC7A8
Column: 41593_2022_1161_MOESM2_ESM.xlsx-Table_S3-Unnamed_1889

Genes (5): ALDOB, GCNT2, MYOM1, NUMBL, PRPF4
Column: 41593_2022_1161_MOESM2_ESM.xlsx-Table_S3-Unnamed_1890

Genes (5): DACH1, DPM3, FAM193A, NUP133, SMC2
Column: 41593_2022_1161_MOESM2_ESM.xlsx-Table_S3-Unnamed_1891

Genes (5): ARAP1, H3-3B, KSR1, NUP98, SPHK2
Column: 41593_2022_1161_MOESM2_ESM.xlsx-Table_S3-Unnamed_1892

Genes (5): CAMLG, OAF, PLOD2, TOR1A, ZNF609
Column: 41593_2022_1161_MOESM2_ESM.xlsx-Table_S3-Unnamed_1893

Genes (5): ATP6V1F, CYB5R1, NDFIP1, OAS1, VIP
Column: 41593_2022_1161_MOESM2_ESM.xlsx-Table_S3-Unnamed_1894

Genes (5): CPSF4, LRP8, LRRC8B, OAZ2, PIGY
Column: 41593_2022_1161_MOESM2_ESM.xlsx-Table_S3-Unnamed_1895

Genes (5): CCND2, FLII, FOSL2, OBSL1, SEC14L5
Column: 41593_2022_1161_MOESM2_ESM.xlsx-Table_S3-Unnamed_1896

Genes (5): EEF2K, FOS, MCM6, OCRL, PPP3CA
Column: 41593_2022_1161_MOESM2_ESM.xlsx-Table_S3-Unnamed_1897

Genes (5): CD79B, CYP11A1, DHODH, KIF3B, OGDHL
Column: 41593_2022_1161_MOESM2_ESM.xlsx-Table_S3-Unnamed_1898

Genes (5): FDXR, KIF5B, LAPTM5, OGT, SIGMAR1
Column: 41593_2022_1161_MOESM2_ESM.xlsx-Table_S3-Unnamed_1899

Genes (5): BCAS4, IPMK, ITGA2B, MRTFA, OLA1
Column: 41593_2022_1161_MOESM2_ESM.xlsx-Table_S3-Unnamed_1900

Genes (5): FARSA, NT5C2, OLR1, SCML4, TKTL1
Column: 41593_2022_1161_MOESM2_ESM.xlsx-Table_S3-Unnamed_1901

Genes (5): DRD2, IBTK, OMG, POLD1, RELB
Column: 41593_2022_1161_MOESM2_ESM.xlsx-Table_S3-Unnamed_1902

Genes (5): ARHGEF2, OPLAH, PRR12, TLR2, TMEM121B
Column: 41593_2022_1161_MOESM2_ESM.xlsx-Table_S3-Unnamed_1904

Genes (5): GLIPR1, OPRK1, RPTOR, SLC5A2, USP14
Column: 41593_2022_1161_MOESM2_ESM.xlsx-Table_S3-Unnamed_1906

Genes (5): EMP1, OPRL1, RB1CC1, TRMT1, ZNF354A
Column: 41593_2022_1161_MOESM2_ESM.xlsx-Table_S3-Unnamed_1907

Genes (5): ENTPD6, GFAP, OPRM1, PTDSS1, SNX27
Column: 41593_2022_1161_MOESM2_ESM.xlsx-Table_S3-Unnamed_1908

Genes (5): CASP4, KDM5A, OR10Z1, TBX22, TRIM26
Column: 41593_2022_1161_MOESM2_ESM.xlsx-Table_S3-Unnamed_1909

Genes (5): DMTF1, GIMAP4, OR11L1, PEX10, SUPV3L1
Column: 41593_2022_1161_MOESM2_ESM.xlsx-Table_S3-Unnamed_1910

Genes (5): BRD8, MOGS, OR2L13, PPP2R2B, THOC6
Column: 41593_2022_1161_MOESM2_ESM.xlsx-Table_S3-Unnamed_1912

Genes (5): ARNT, DLAT, OR2W3, RUBCN, ZNF841
Column: 41593_2022_1161_MOESM2_ESM.xlsx-Table_S3-Unnamed_1913

Genes (5): CYP24A1, ETNK1, HIC1, MAP3K14, OR5AC2
Column: 41593_2022_1161_MOESM2_ESM.xlsx-Table_S3-Unnamed_1914

Genes (5): COX7A2, NIPBL, OR8H1, PPP1R3D, TNFSF8
Column: 41593_2022_1161_MOESM2_ESM.xlsx-Table_S3-Unnamed_1916

Genes (5): ASAH1, GAMT, ORAI3, PCNT, SLC8A1
Column: 41593_2022_1161_MOESM2_ESM.xlsx-Table_S3-Unnamed_1917

Genes (5): ACP3, ENTPD1, ORM1, TCF12, ZNF251
Column: 41593_2022_1161_MOESM2_ESM.xlsx-Table_S3-Unnamed_1918

Genes (5): DIAPH2, MACIR, MOB3C, ORM2, RSBN1
Column: 41593_2022_1161_MOESM2_ESM.xlsx-Table_S3-Unnamed_1919

Genes (5): HLCS, OSBP2, PON2, SRPK2, ZNF277
Column: 41593_2022_1161_MOESM2_ESM.xlsx-Table_S3-Unnamed_1920

Genes (5): BAZ2B, CADPS2, ELK4, OSBPL6, RPP38
Column: 41593_2022_1161_MOESM2_ESM.xlsx-Table_S3-Unnamed_1921

Genes (5): MORC4, OSBPL8, RP2, RSRP1, VEGFB
Column: 41593_2022_1161_MOESM2_ESM.xlsx-Table_S3-Unnamed_1922

Genes (5): AIRE, HIC2, JUN, OSGIN2, SMARCC1
Column: 41593_2022_1161_MOESM2_ESM.xlsx-Table_S3-Unnamed_1923

Genes (5): ENG, MAGT1, OSMR, SMG7, URGCP
Column: 41593_2022_1161_MOESM2_ESM.xlsx-Table_S3-Unnamed_1925

Genes (5): NDUFV1, OTX1, PARD6A, RMI1, ZCCHC24
Column: 41593_2022_1161_MOESM2_ESM.xlsx-Table_S3-Unnamed_1926

Genes (5): BAZ1B, ICA1, LPIN2, OVGP1, RPL17-C18orf32
Column: 41593_2022_1161_MOESM2_ESM.xlsx-Table_S3-Unnamed_1927

Genes (5): DDIT3, KPNA6, MGAT5B, OXR1, SNRNP70
Column: 41593_2022_1161_MOESM2_ESM.xlsx-Table_S3-Unnamed_1928

Genes (5): ALDOA, FBXO46, LRRC14, OXTR, PIBF1
Column: 41593_2022_1161_MOESM2_ESM.xlsx-Table_S3-Unnamed_1929

Genes (5): CDK14, FKBP1C, HDGF, P2RX5, RAB40AL
Column: 41593_2022_1161_MOESM2_ESM.xlsx-Table_S3-Unnamed_1930

Genes (5): HADHA, MGAT5, NDUFS3, P2RY4, PLA2G6
Column: 41593_2022_1161_MOESM2_ESM.xlsx-Table_S3-Unnamed_1931

Genes (5): P4HA1, PML, RPS23, USP27X, VPS4B
Column: 41593_2022_1161_MOESM2_ESM.xlsx-Table_S3-Unnamed_1932

Genes (5): ABCG2, GTF2I, MRPS11, PACS2, SART3
Column: 41593_2022_1161_MOESM2_ESM.xlsx-Table_S3-Unnamed_1935

Genes (5): AKIRIN2, KCNK12, NIT1, PAEP, PPM1B
Column: 41593_2022_1161_MOESM2_ESM.xlsx-Table_S3-Unnamed_1936

Genes (5): ADIPOR2, APOE, PAFAH1B1, RUFY1, ZDHHC17
Column: 41593_2022_1161_MOESM2_ESM.xlsx-Table_S3-Unnamed_1937

Genes (5): CERS6, ELOVL5, GNG5, PAG1, TMEM240
Column: 41593_2022_1161_MOESM2_ESM.xlsx-Table_S3-Unnamed_1938

Genes (5): AFF3, CUL2, GDE1, PAH, RUSC1
Column: 41593_2022_1161_MOESM2_ESM.xlsx-Table_S3-Unnamed_1939

Genes (5): ATF2, LARP4B, PAIP1, RFX3, TARDBP
Column: 41593_2022_1161_MOESM2_ESM.xlsx-Table_S3-Unnamed_1940

Genes (5): DCLRE1C, PAK1, PEX16, SKAP2, TMEM97
Column: 41593_2022_1161_MOESM2_ESM.xlsx-Table_S3-Unnamed_1941

Genes (5): ADM, PAK6, RECQL4, RYR1, ZNF230
Column: 41593_2022_1161_MOESM2_ESM.xlsx-Table_S3-Unnamed_1942

Genes (5): ACAA2, CXorf58, NCF2, PALLD, SPTLC1
Column: 41593_2022_1161_MOESM2_ESM.xlsx-Table_S3-Unnamed_1943

Genes (5): FNBP1, GMPPB, PAM, RGS1, WDR77
Column: 41593_2022_1161_MOESM2_ESM.xlsx-Table_S3-Unnamed_1944

Genes (5): ANTXR1, ERI3, KIF20B, PABPC4, PANX2
Column: 41593_2022_1161_MOESM2_ESM.xlsx-Table_S3-Unnamed_1945

Genes (5): PAQR4, PKHD1, TCP1, TSC22D1, ZNF124
Column: 41593_2022_1161_MOESM2_ESM.xlsx-Table_S3-Unnamed_1946

Genes (5): ANGEL1, CACNA2D1, CPM, PAQR8, TMOD2
Column: 41593_2022_1161_MOESM2_ESM.xlsx-Table_S3-Unnamed_1947

Genes (5): CPNE1, GPA33, NEDD4, PRKN, PTH1R
Column: 41593_2022_1161_MOESM2_ESM.xlsx-Table_S3-Unnamed_1948

Genes (5): ATP1A3, IPCEF1, PARM1, TCAF1, TRIM23
Column: 41593_2022_1161_MOESM2_ESM.xlsx-Table_S3-Unnamed_1949

Genes (5): GLG1, HBA1, P2RY13, PARP3, ROM1
Column: 41593_2022_1161_MOESM2_ESM.xlsx-Table_S3-Unnamed_1950

Genes (5): ACOT9, PAX3, PTP4A1, SLC31A1, ZDHHC18
Column: 41593_2022_1161_MOESM2_ESM.xlsx-Table_S3-Unnamed_1951

Genes (5): BTBD3, IRF1, PAX5, PRIM2, TUFM
Column: 41593_2022_1161_MOESM2_ESM.xlsx-Table_S3-Unnamed_1952

Genes (5): CPA3, DNAAF19, HLCS, PAX6, SPATA2L
Column: 41593_2022_1161_MOESM2_ESM.xlsx-Table_S3-Unnamed_1953

Genes (5): DUOXA2, PBRM1, PIGK, RAB2A, VAT1
Column: 41593_2022_1161_MOESM2_ESM.xlsx-Table_S3-Unnamed_1954

Genes (5): BHLHA9, CBFB, NDUFAF3, PBX2, SREK1
Column: 41593_2022_1161_MOESM2_ESM.xlsx-Table_S3-Unnamed_1955

Genes (5): CACNA1H, CDC42EP1, CHRNE, NUP205, PCBP4
Column: 41593_2022_1161_MOESM2_ESM.xlsx-Table_S3-Unnamed_1956

Genes (5): IYD, JMJD6, NFAT5, PCDH10, RAB21
Column: 41593_2022_1161_MOESM2_ESM.xlsx-Table_S3-Unnamed_1957

Genes (5): BIN1, CCNE1, DCTN5, KLF5, PCDH11X
Column: 41593_2022_1161_MOESM2_ESM.xlsx-Table_S3-Unnamed_1958

Genes (5): APOO, F12, GRIK4, IFIT5, PCDH11Y
Column: 41593_2022_1161_MOESM2_ESM.xlsx-Table_S3-Unnamed_1959

Genes (5): ARSD, CIAO1, CYB5A, PCDH19, ST3GAL3
Column: 41593_2022_1161_MOESM2_ESM.xlsx-Table_S3-Unnamed_1960

Genes (5): ARAP3, CD302, PCDH7, PLEKHM2, RENBP
Column: 41593_2022_1161_MOESM2_ESM.xlsx-Table_S3-Unnamed_1962

Genes (5): FAM117B, PCDHA13, RASSF1, RUNX1T1, SYNCRIP
Column: 41593_2022_1161_MOESM2_ESM.xlsx-Table_S3-Unnamed_1963

Genes (5): BTG1, CD7, PCDHB16, PLEC, SFMBT1
Column: 41593_2022_1161_MOESM2_ESM.xlsx-Table_S3-Unnamed_1964

Genes (5): CCDC92, PCDHB4, POU2AF1, TMEM131, UROC1
Column: 41593_2022_1161_MOESM2_ESM.xlsx-Table_S3-Unnamed_1965

Paper: PMC9630117 (part 11 of 13)
